Gene lists read by software from the paper's tables and supplementary files (Rummagene). Names were converted to human gene symbols, whatever the organism studied; row order is not kept.

Genes (11): ACSL3 ATG5 CP CYBB LPCAT3 MAP1LC3B PCBP1 PCBP2 SAT2 SLC39A14 VDAC2
Column: 41467_2024_52978_MOESM1_ESM.pdf-2-FTH1

Genes (236): ABCC1 ACADSB ACO1 ACSF2 ACSL1 ACSL4 ACVR1B ADAM23 AEBP2 AGPAT3 AGPS ALOX12 ALOX12B ALOX15 ALOX15B ALOX5 ALOXE3 AMN ANO6 AQP3 AQP5 AQP8 ATF3 ATF4 ATG13 ATG16L1 ATG3 ATG4D ATG5 ATG7 ATM ATP5MC3 BACH1 BAP1 BECN1 BID BRD7 BRPF1 CARS1 CCDC6 CD82 CDCA3 CDKN2A CDO1 CFL1 CGAS CHAC1 CHP1 CIRBP CLTRN COX4I2 CPEB1 CS CTSB CYB5R1 CYBB CYGB CYP4F8 DCAF7 DDR2 DLD DNAJB6 DPEP1 DPP4 DUOX1 DUOX2 EGFR EGLN2 EGR1 ELAVL1 ELOVL5 EMC2 EPAS1 FADS1 FADS2 FAR1 FBXW7 FLT3 FOXO4 G6PD GABARAPL1 GABARAPL2 GJA1 GLS2 GOT1 GPAT4 GRIA3 GSK3B GSTZ1 HDDC3 HIF1A HILPDA HMGB1 HMOX1 HRAS IDH1 IDO1 IFNA1 IFNA10 IFNA13 IFNA14 IFNA16 IFNA17 IFNA2 IFNA21 IFNA4 IFNA5 IFNA6 IFNA7 IFNA8 IFNG IL1B IL6 INTS2 IREB2 KDM5A KDM5C KDM6B KEAP1 KLF2 KMT2D KRAS LCE2C LGMN LIFR LIG3 LONP1 LPCAT3 LPIN1 LYRM1 MAP1LC3A MAP3K11 MAP3K14 MAPK1 MAPK14 MAPK3 MAPK8 MAPK9 MDM2 MDM4 METTL14 MFN2 MIB1 MIB2 MICU1 MIOX MLLT1 MMD MTCH1 MTDH MYB MYCN NCOA4 NDRG1 NOX1 NOX3 NOX4 NOX5 NR1D1 NR1D2 NRAS OSBPL9 PANX1 PAQR3 PEBP1 PEX10 PEX12 PEX2 PEX3 PEX6 PGD PGRMC1 PHF21A PHKG2 PIEZO1 PIK3CA POM121L12 POR PPARG PRKAA1 PRKAA2 PRKCA PTEN PTPN6 QSOX1 RPL8 SAT1 SCP2 SELENOI SIRT1 SIRT3 SLC11A2 SLC1A5 SLC25A28 SLC38A1 SLC39A14 SLC39A7 SLC7A11 SMAD7 SMG9 SMPD1 SNCA SNX4 SNX5 SOCS1 STING1 TAFAZZIN TBK1 TF TFR2 TFRC TGFB1 TGFBR1 TIMM9 TIMP1 TLR4 TNFAIP3 TOR2A TP53 TRIM21 TRIM26 TRIM46 TSC1 TTPA ULK1 ULK2 USP11 USP7 VDAC2 WIPI1 WIPI2 WWTR1 YAP1 YTHDC2 YY1AP1 ZEB1
Column: 41467_2024_52978_MOESM7_ESM.xlsx-Ferroptosis_gene_list-Ferroptosis_driver_gene

Genes (235): ABCC1 ACADSB ACO1 ACSF2 ACSL1 ACSL4 ACVR1B ADAM23 AEBP2 AGPAT3 AGPS ALOX12 ALOX12B ALOX15 ALOX15B ALOX5 ALOXE3 AMN ANO6 AQP3 AQP5 AQP8 ATF3 ATF4 ATG13 ATG16L1 ATG3 ATG4D ATG5 ATG7 ATM ATP5MC3 BACH1 BAP1 BECN1 BID BRD7 BRPF1 CARS1 CCDC6 CD82 CDCA3 CDKN2A CDO1 CFL1 CGAS CHAC1 CHP1 CIRBP CLTRN COX4I2 CPEB1 CS CTSB CYB5R1 CYBB CYGB CYP4F8 DCAF7 DDR2 DLD DNAJB6 DPEP1 DPP4 DUOX1 DUOX2 EGFR EGLN2 EGR1 ELAVL1 ELOVL5 EMC2 EPAS1 FADS1 FADS2 FAR1 FBXW7 FLT3 FOXO4 G6PD GABARAPL1 GABARAPL2 GJA1 GLS2 GOT1 GPAT4 GRIA3 GSK3B GSTZ1 HDDC3 HIF1A HILPDA HMGB1 HMOX1 HRAS IDH1 IDO1 IFNA1 IFNA10 IFNA13 IFNA14 IFNA16 IFNA17 IFNA2 IFNA21 IFNA4 IFNA5 IFNA6 IFNA7 IFNA8 IFNG IL1B IL6 INTS2 IREB2 KDM5A KDM5C KDM6B KEAP1 KLF2 KMT2D KRAS LCE2C LGMN LIFR LIG3 LONP1 LPCAT3 LPIN1 LYRM1 MAP1LC3A MAP3K11 MAP3K14 MAPK1 MAPK14 MAPK3 MAPK8 MAPK9 MDM2 MDM4 METTL14 MFN2 MIB1 MIB2 MICU1 MIOX MLLT1 MMD MTCH1 MTDH MYB MYCN NCOA4 NDRG1 NOX1 NOX3 NOX4 NOX5 NR1D1 NR1D2 NRAS OSBPL9 PANX1 PAQR3 PEBP1 PEX10 PEX12 PEX2 PEX3 PEX6 PGD PGRMC1 PHF21A PHKG2 PIEZO1 PIK3CA POM121L12 POR PPARG PRKAA1 PRKAA2 PRKCA PTEN PTPN6 QSOX1 RPL8 SAT1 SCP2 SIRT1 SIRT3 SLC11A2 SLC1A5 SLC25A28 SLC38A1 SLC39A14 SLC39A7 SLC7A11 SMAD7 SMG9 SMPD1 SNCA SNX4 SNX5 SOCS1 STING1 TAFAZZIN TBK1 TF TFR2 TFRC TGFB1 TGFBR1 TIMM9 TIMP1 TLR4 TNFAIP3 TOR2A TP53 TRIM21 TRIM26 TRIM46 TSC1 TTPA ULK1 ULK2 USP11 USP7 VDAC2 WIPI1 WIPI2 WWTR1 YAP1 YTHDC2 YY1AP1 ZEB1
Column: 41467_2024_52978_MOESM7_ESM.xlsx-Ferroptosis_gene_list-Unnamed_2

Genes (196): ABCC5 ABHD12 ACOT1 ACSL3 ADAMTS13 ADIPOQ AHCY AIFM2 AKR1C1 AKR1C2 AKR1C3 AKT1S1 ALDH3A2 AR ARF6 ASAH2 ATF2 ATF4 BCAT2 BEX1 BMAL1 BRD2 BRD3 BRD4 BRDT CA9 CAMKK2 CAV1 CBS CD44 CDC25A CDH1 CDKN1A CHMP1A CHMP5 CHMP6 CISD1 CISD2 CISD3 COPZ1 CP CREB1 CREB3 CREB5 DAZAP1 DECR1 DHODH ECH1 ENO3 ENPP2 ETV4 EZH2 FABP4 FADS2 FANCD2 FGF21 FH FNDC5 FTH1 FTL FTMT FURIN FXN FZD7 G6PD GALNT14 GCH1 GCLC GDF15 GLRX5 GOT1 GPX4 GSTM1 HCAR1 HELLS HIF1A HMOX1 HSF1 HSPA5 HSPB1 IDH2 IL6 ISCU JUN KDM3B KDM4A KIF20A KLHDC3 LAMP2 LCN2 MAPKAP1 MARCHF5 MEF2C MGST1 MLST8 MPC1 MS4A15 MT1G MTF1 MTOR MUC1 NCOA3 NEDD4 NEDD4L NF2 NFE2L2 NFS1 NOS2 NQO1 NR4A1 NR5A2 NT5DC2 NUPR1 OTUB1 P4HB PANX2 PARK7 PARP1 PARP10 PARP11 PARP12 PARP14 PARP15 PARP16 PARP2 PARP3 PARP4 PARP6 PARP8 PARP9 PDK4 PDSS2 PEDS1 PIK3CA PIR PLA2G6 PLIN2 PML PPARA PPARD PPP1R13L PRDX1 PRDX6 PRKAA2 PROK2 PROM2 PRR5 PTPN18 RARRES2 RB1 RBMS1 RELA RICTOR RPTOR RRM2 SCD SENP1 SESN2 SIAH2 SIRT1 SIRT2 SIRT3 SIRT6 SLC16A1 SLC3A2 SLC40A1 SLC7A11 SMPD1 SOX2 SQSTM1 SRC SREBF1 SREBF2 SRSF9 STAT3 STK11 SUV39H1 TERT TF TFAM TFAP2A TFRC TMBIM4 TMSB4X TMSB4Y TP53 TP63 TRIB2 TXN TYRO3 USP11 USP35 VCP VDAC2 VDR ZFP36
Column: 41467_2024_52978_MOESM7_ESM.xlsx-Ferroptosis_gene_list-Ferroptosis_suppressor_gene

Genes (198): ABCC5 ABHD12 ACOT1 ACSL3 ADAMTS13 ADIPOQ AHCY AIFM2 AKR1C1 AKR1C2 AKR1C3 AKT1S1 ALDH3A2 AR ARF6 ASAH2 ATF2 ATF4 BCAT2 BEX1 BMAL1 BRD2 BRD3 BRD4 BRDT CA9 CAMKK2 CAV1 CBS CD44 CDC25A CDH1 CDKN1A CHMP1A CHMP5 CHMP6 CISD1 CISD2 CISD3 COPZ1 CP CREB1 CREB3 CREB5 DAZAP1 DECR1 DHODH ECH1 ENO3 ENPP2 ETV4 EZH2 FABP4 FADS2 FANCD2 FGF21 FH FNDC5 FTH1 FTL FTMT FURIN FXN FZD7 G6PD GALNT14 GCH1 GCLC GDF15 GLRX5 GOT1 GPX4 GSTM1 HCAR1 HELLS HIF1A HMOX1 HSF1 HSPA5 HSPB1 IDH2 IL6 ISCU JUN KDM3B KDM4A KIF20A KLHDC3 LAMP2 LCN2 MAPKAP1 MARCHF5 MEF2C MGST1 MLST8 MPC1 MS4A15 MT1G MTF1 MTOR MUC1 NCOA3 NEDD4 NEDD4L NF2 NFE2L2 NFS1 NOS2 NQO1 NR4A1 NR5A2 NT5DC2 NUPR1 OTUB1 P4HB PANX2 PARK7 PARP1 PARP10 PARP11 PARP12 PARP14 PARP15 PARP16 PARP2 PARP3 PARP4 PARP6 PARP8 PARP9 PDK4 PDSS2 PEDS1 PIK3CA PIR PLA2G6 PLIN2 PML PPARA PPARD PPP1R13L PRDX1 PRDX6 PRKAA2 PROK2 PROM2 PRR5 PTPN18 RARRES2 RB1 RBMS1 RELA RICTOR RNF113A RPTOR RRM2 SCD SENP1 SESN2 SIAH2 SIRT1 SIRT2 SIRT3 SIRT6 SLC16A1 SLC3A2 SLC40A1 SLC7A11 SMPD1 SOX2 SQSTM1 SRC SREBF1 SREBF2 SRSF9 STAT3 STK11 SUV39H1 TERT TF TFAM TFAP2A TFRC TMBIM4 TMSB4X TMSB4Y TP53 TP63 TRIB2 TTBK2 TXN TYRO3 USP11 USP35 VCP VDAC2 VDR ZFP36
Column: 41467_2024_52978_MOESM7_ESM.xlsx-Ferroptosis_gene_list-Unnamed_8

Paper: PMC11447004
